Paper: PMC3556813
Source: Rummagene, which extracts columns of genes from supplementary tables. Genes are given as human symbols even where the study used another organism, and not in the table's order.

Column: NIHMS410678-supplement-5.xls-suppl_table_2-Unnamed_5
Genes (183): SLC26A7, SLC19A2, KLF12, DDX10, COMMD9, COL3A1, LARP7, SLC38A2, CEACAM18, ANO9, SPTLC2, IFT140, MYH10, ADGRF4, CAMK4, FASTKD5, COG1, KCNJ12, CARD6, PDE4DIP, FOXK2, SAP30BP, DDHD2, VPS39, PPP1R14D, GNAO1, LAMA2, VPS35L, VN1R4, CCDC39, ADAMTS3, KAZALD1, CCDC13, MED13, RGS12, SCARB1, HLA-C, PRDX6, TMEM94, DHX8, TBC1D15, PITPNM1, XPR1, RPH3A, EVC2, KLK13, URB2, CIT, PAG1, TPSAB1, BLTP1, RECK, CA12, PHF23, VPS35, UGT1A3, SMAP2, PAPPA2, TEP1, GPRIN3, BIRC6, HTR7, YLPM1, FGFR2, PLA2G12B, PATE3, ABCG4, TRRAP, FAM3D, NUP54, ARHGEF38, CLIC5, OR4C46, CANX, STAC2, DPYD, TAF7L, TREM2, RFX3, STAG1, KRT4, MACF1, UBQLN1, STAP2, CYTH1, SSBP3, ZNF530, SMCHD1, ARHGEF10, TOP3B, ESAM, PRKCB, CAND2, PSG2, NFE2L3, HECTD1, DGCR2, ACOT6, KDM5C, ZDHHC23, SLC4A8, FAM13C, IRS1, ATP5PO, PLK3, CSPG4, FBXO7, TBC1D14, TUB, ZNF14, TRAK1, IFT81, SETD1A, C1orf185, C2CD3, SPIB, ZNF229, INPP5A, LRIT1, ITPRID2, DNAH6, SPATA22, PML, RASGRP1, H1-4, GPR153, H2AZ2, SLC26A8, SRI, INTS10, SZT2, HMGCR, AP2A2, PRKAG3, LCT, AHNAK2, SEC24B, MYO5B, SLC17A1, UBR5, DGKA, IGFL2, OPA3, DAB2IP, ARMC5, MUC5B, CPSF4, TGM6, UNC13C, FCGBP, CFAP65, EDEM2, ETFBKMT, ADCY7, AFG2A, P2RY2, SYNGAP1, DOCK1, MBTPS1, ZBTB40, DSCAM, PTPRM, MTOR, LY75, BRPF1, RB1CC1, LRIT2, PRG4, MAGEC1, MAP3K5, ITGA6, THBS1, ADGRE3, PLCL2, BCORL1, NLRC5, MARF1, TEKT5, RRP1B, SYNM, CENATAC, NAPRT, RARG

Column: NIHMS410678-supplement-2.xls-Sheet1-Supplementary_Table_6_List_of_prenatally-biased_genes
Genes (61): NPRL2, COL3A1, RB1CC1, ZNF530, NUP54, CAMK4, PAPPA2, UBQLN1, HECTD1, SLC38A2, RFX3, URB2, GPR153, ITGA6, PAG1, COMMD9, IFT140, NFE2L3, EDEM2, TOP3B, ZNF14, ZBTB40, THBS1, BCORL1, ADAMTS3, SMCHD1, SEC24B, AFG2A, BIRC6, H2AZ2, LARP7, H1-4, PLK3, DHX8, EVC2, UBR5, ZNF229, BRPF1, PHF23, MBTPS1, KDM5C, KLF12, ESAM, C2CD3, SLC26A7, IFT81, IRS1, RRP1B, PML, XPR1, CANX, YLPM1, GPRIN3, SAP30BP, TRRAP, SLC19A2, VPS39, HMGCR, MYH10, STAG1, TBC1D14

Column: nihms410678.nxml--Gene_Symbol
Caption: (3 of these genes were affected in patients across the two different populations tested) (**Table 3**)  Genes hit by recurrent de novo eventsDPYDLAMA2TRRAPVPS39DGCR2CNV(del)bTOP3BCNV (del)CITCNV (dupc)bSTAG1CNV (del)bSMAP2CNV (dup)b
Genes (9): STAG1, VPS39, TOP3B, DPYD, TRRAP, SMAP2, CIT, DGCR2, LAMA2
